Gene lists read by software from the paper's tables and supplementary files (Rummagene). Names were converted to human gene symbols, whatever the organism studied; row order is not kept.

Genes (946): A1BG, ABCB1, ABCC8, ABT1, ACADVL, ACD, ACE, ACO1, ACTA1, ACTA2, ACTR3, ACVR1, ACVRL1, ADPGK, AFMID, AGPAT2, AIF1, AIFM1, AKAP8, AKT1, ALB, ALMS1, ALPP, AMD1, ANKHD1-EIF4EBP3, ANKLE1, ANKLE2, ANKRD12, ANLN, ANXA2, ANXA5, AP3S1, APAF1, APC, APEX1, APOBEC3B, APP, AQP4, ARF6, ARG1, ARHGAP22, ARHGAP29, ARHGAP31, ARHGEF18, ARL2, ATF2, ATG3, ATG5, ATM, ATP5F1E, ATR, ATXN1, AURKA, AURKB, AURKC, AXL, BABAM2, BAD, BAG3, BANF1, BAP1, BARD1, BASP1, BAX, BCL2, BCL2L1, BCL2L11, BCOR, BDNF, BEND3, BFSP1, BID, BIN1, BIRC2, BIRC3, BIRC5, BIRC7, BLM, BMAL1, BMP4, BNIP3, BOD1L1, BOLL, BORCS6, BRAT1, BRCA1, BRCA2, BRCC3, BRD4, BTRC, BUB1B, C2CD3, C9orf72, CABIN1, CALCA, CAMSAP1, CAMSAP2, CASP1, CASP2, CASP3, CASP6, CASP7, CASP8, CASP9, CAST, CAT, CBR1, CBX5, CCAR2, CCDC102A, CCDC14, CCK, CCL2, CCN1, CCN4, CCNA1, CCNA2, CCNB1, CCND1, CCND3, CCNE1, CCNF, CCNG1, CCP110, CD9, CDC20, CDC25A, CDC25B, CDC25C, CDC27, CDC45, CDC5L, CDC6, CDC7, CDCA8, CDK1, CDK11A, CDK11B, CDK19, CDK2, CDK20, CDK4, CDK5, CDK7, CDKN1A, CDKN1B, CDKN2A, CDKN2AIP, CDKN2B, CDKN3, CDT1, CELF2, CENPA, CENPE, CENPH, CENPI, CENPK, CEP131, CEP152, CEP170, CEP170B, CEP192, CEP350, CEP85, CETN1, CFH, CFI, CFTR, CGAS, CHEK1, CHEK2, CHKA, CHML, CHRD, CIZ1, CKAP2L, CKAP5, CKB, CLASP1, CLASP2, CLIP1, CLTA, CLTC, CNBP, CNOT7, CNTROB, COL1A1, COL1A2, COL3A1, COL4A2, COL5A1, COL6A1, COL6A2, COMMD4, COMT, COPB2, CPAP, CPSF6, CRIM1, CRLS1, CRYAB, CSNK2A1, CST3, CSTPP1, CTC1, CTCF, CTNND1, CTSB, CTSD, CTSK, CTSL, CUL1, CXCL12, CXCR4, CYB5A, CYC1, CYCS, CYP17A1, CYP1A1, CYP4V2, DCAF11, DCAF7, DCD, DCK, DCLRE1A, DCTN1, DCX, DDX5, DEFA5, DENND5A, DES, DIABLO, DIAPH3, DICER1, DIO2, DLG5, DMC1, DMD, DMRT2, DNASE1, DNM1, DNMT1, DNMT3A, DNMT3L, DOCK8, DRD2, DSG1, DSP, DTL, DUSP19, DYNC1H1, DZANK1, EDC3, EDN1, EEF1A1, EEPD1, EFL1, EGFR, EIF4E, ELAVL1, ELN, EMD, EML1, EML2, ENDOG, ENG, ENO2, ENPP1, EPAS1, EPHX1, EPO, EPOR, ERBB2, ERCC1, ERCC2, ERCC6L, ERFE, ESR1, ESR2, EVI5, EXO1, EYA1, EYA2, F10, F2, F2RL1, F3, F8, FAM193A, FANCD2, FARS2, FAS, FASLG, FAU, FBN1, FBN2, FBXO11, FBXO31, FBXO4, FBXO46, FBXO5, FBXW11, FBXW5, FES, FGA, FGB, FGFR1, FGG, FHL1, FHL2, FHL3, FILIP1L, FKBP4, FKBP5, FLNA, FLT1, FOXL2, FOXM1, FST, FUS, FZR1, GABRB3, GADD45A, GATA1, GATA4, GATAD2B, GCDH, GDF2, GFAP, GIGYF1, GIGYF2, GLIPR1, GLO1, GMNN, GNAI1, GNAO1, GNAS, GRIN3A, GRN, GSK3B, GSR, GSTM1, GSTP1, GSTT1, GTSE1, GUSB, H1-1, H1-2, H2AC11, H2AC13, H2AC15, H2AC16, H2AC17, H2AX, HASPIN, HAUS6, HBB, HDAC1, HDAC2, HDAC6, HDAC9, HIF1A, HK2, HLA-A, HLA-B, HLA-DRB1, HLCS, HMGA1, HMGA2, HMOX1, HNF1B, HNRNPA1, HOOK2, HRNR, HSF1, HSP90AA1, HSP90AB1, HSPA1A, HSPA4, HSPA5, HSPA8, HSPA9, HSPB1, HUWE1, ID3, IDH1, IDO1, IDUA, IFI27, IFNG, IGF1, IGF1R, IGFBP7, IKBKG, IL10, IL17A, IL1B, IL2, IL6, IMPDH1, INCENP, INF2, INS, INSR, IQGAP1, IREB2, IRF2BP1, IRF2BP2, IRS2, ISG15, JAK2, JMJD1C, KAT8, KATNB1, KCNA2, KCNH2, KCNH5, KCNJ6, KDM5A, KDR, KIAA0753, KIF11, KIF13A, KIF13B, KIF14, KIF15, KIF18B, KIF20A, KIF21A, KIF21B, KIF2C, KIF3B, KIF6, KLF14, KLF5, KMT2A, KMT2D, KNL1, KRABD3, KRAS, LDHA, LDHC, LDLR, LGALS1, LIG4, LIMK1, LIN9, LMNB1, LMO1, LMO2, LMO3, LOXL1, LRP1, LRP5, LTA, LUC7L2, LZTS2, MACROH2A1, MAD1L1, MAD2L1, MAD2L1BP, MAEA, MAP1A, MAP2, MAP4, MAP7D3, MAPK10, MAPK14, MAPK3, MAPK8, MAPKAPK2, MAPRE1, MAPRE2, MAPRE3, MAPT, MASTL, MB, MBD1, MBD2, MBD3, MBLAC1, MCL1, MCM10, MCM2, MCM3AP, MCTS1, MDM2, MECOM, MED23, MEF2D, MEIS1, MEIS2, MEN1, MET, MGA, MIF, MIIP, MKI67, MLH1, MLKL, MMP9, MOS, MRE11, MRPL58, MSI1, MT-ND1, MT1E, MT2A, MTHFR, MTOR, MTX3, MYB, MYC, MYCN, MYH11, MYT1, NAIP, NAMPT, NAV1, NBR1, NCAPD3, NCKAP5L, NCOA3, NCOR1, NCOR2, NDC80, NDE1, NDUFB10, NDUFS4, NEK2, NEK6, NEK7, NEK9, NF1, NF2, NFE2L2, NFKB1, NFKBIA, NFRKB, NHEJ1, NID1, NIN, NIPBL, NLRP3, NNT, NOG, NOTCH1, NOTCH2, NOXA1, NPHP4, NPY, NPY4R, NQO1, NRIP1, NSMCE4A, NTRK1, NUCLEOLIN, NUDC, NUDCD1, NUMA1, NUP54, NUP88, NUP98, NUTM1, OFD1, ORAI3, ORC2, OXT, PAFAH1B1, PAK1, PALLD, PARG, PARP1, PBK, PBX1, PCCB, PCM1, PCNT, PDGFB, PGF, PHB1, PHLDB2, PIBF1, PIGF, PIK3C2A, PIK3CA, PIK3R1, PIN1, PINX1, PKD1, PKD2, PKMYT1, PLA2G4A, PLA2G7, PLAT, PLK1, PLK2, PLK3, PLK4, PNKP, POLD1, POLE, POLG, POLGARF, POLR2A, POMC, POSTN, POT1, POU5F1, PPARG, PPIF, PPM1D, PPP1CA, PPP1R10, PPP1R13L, PPP1R9B, PPP2CA, PPP2R3A, PRDM5, PRDX1, PRDX3, PRDX5, PRKAB1, PRKCA, PRKCQ, PRKD2, PRKDC, PRKN, PRMT5, PRR12, PSAT1, PSEN1, PSIP1, PSMA2, PSMA3, PSMA5, PSMA6, PSMA7, PSMA8, PSMB1, PSMB10, PSMB11, PSMB2, PSMB3, PSMB4, PSMB5, PSMB6, PSMB7, PSMB8, PSMB9, PSMC1, PSMC2, PSMC3, PSMC4, PSMC5, PSMC6, PSMD1, PSMD10, PSMD11, PSMD12, PSMD13, PSMD14, PSMD2, PSMD3, PSMD4, PSMD5, PSMD6, PSMD7, PSMD8, PSMD9, PSME1, PSME2, PSME3, PSME4, PSMF1, PSPC1, PTEN, PTGS2, PTK2, PTK7, PTPA, PTTG1, RAB10, RAB6A, RAC1, RAD17, RAD51, RAD51D, RAD52, RAN, RANBP2, RANGAP1, RARB, RASA1, RASAL2, RAVER1, RB1, RBBP6, RBM10, RBM27, RBM3, RBMX, RCC1, REC8, RECQL, RELA, RELN, REXO2, REXO4, RFX5, RHOBTB1, RIMS1, RNASEL, RNF169, RNF2, RNF213, ROCK1, ROCK2, RP1, RPA1, RPA2, RPA3, RPGRIP1L, RPL18, RPL28, RPL29, RPL36AL, RPL4, RPL6, RPL7, RPRD2, RPS27A, RPS28, RPS29, RPS8, RTEL1, RXRA, RYR2, S100B, S1PR3, SAE1, SALL4, SARM1, SART1, SBSN, SCAF8, SCN9A, SCYL2, SEC16A, SEC23IP, SEC24B, SELE, SEPTIN2, SEPTIN6, SEPTIN7, SERPINC1, SERPINE1, SETD2, SETMAR, SF3B1, SF3B3, SF3B4, SFN, SFRP4, SGO1, SHH, SIPA1, SIPA1L1, SIPA1L3, SIRT2, SKP1, SLAIN2, SLC16A1, SLC17A5, SLC6A3, SLX4, SMAD2, SMAD3, SMAD4, SMC5, SMC6, SMG7, SMN1, SMTN, SNCA, SNW1, SOD1, SOX17, SP1, SPAST, SPATA2, SPEN, SPHK1, SPICE1, SPINK1, SPOP, SPRY3, SQSTM1, SRC, SSNA1, SST, STAG1, STAG2, STAG3, STAU1, STIL, STING1, STMN1, STMN2, STMN3, STN1, STOM, STRAP, SUB1, SUCLG1, SUCO, SUGT1, SUMO1, SUMO2, SUMO3, SUPT5H, SVIL, SYCE2, SYK, SYNM, SYP, TACC3, TANK, TAOK1, TAOK2, TARDBP, TBC1D2, TBC1D2B, TBCB, TBCD, TBP, TBX2, TBX20, TBX5, TCF12, TERF1, TERF2, TERF2IP, TG, TGFB1, TGFB2, TGFBR1, TGFBR2, TGIF1, TGM3, THBD, THBS1, TICRR, TIMELESS, TINF2, TIPIN, TJP1, TNF, TNFSF10, TNRC6A, TNRC6B, TOMM40, TOP1, TOP2A, TOPBP1, TP53, TP53BP1, TP73, TPR, TPRN, TPX2, TRADD, TRAK1, TRIM24, TRIM33, TRIM37, TRIM39, TRIO, TRIP6, TSPAN32, TTK, TTLL5, TUBA1A, TUBA1B, TUBB, TUBB2A, TUBB3, TUBB8, TUBG1, TUG1, TXN, TXNIP, U2SURP, UBA2, UBA52, UBB, UBC, UBE2C, UBE2D1, UBE2I, UBE2M, UBE2O, UBE3C, UBL5, UBN1, UBR5, UNC45A, UNC5B, USP15, USP33, USP7, UTP14A, VCAM1, VCP, VCPIP1, VDAC2, VEGFA, VHL, VIM, VRK1, VWF, WAPL, WASHC4, WDR1, WEE1, WNK1, XAB2, XAF1, XIAP, XRCC2, XRCC3, XRN1, YEATS2, YWHAB, YWHAE, YWHAZ, ZC3H11A, ZEB2, ZFPM1, ZNF217, ZNF281, ZNF318, ZNF592, ZNF69, ZNF746, ZNF776
Column: 40364_2026_1049_MOESM5_ESM.xlsx-Table_S1-Unnamed_28

Genes (6): CASP3, IGF1R, MAPK14, MAPK8, TACC3, TP53
Column: 40364_2026_1049_MOESM5_ESM.xlsx-Table_S1-Unnamed_29

Genes (1120): A2M, AASS, ABAT, ABCA2, ABCA3, ABCA4, ABCB1, ABCB11, ABCB4, ABCC2, ABCC3, ABCC6, ABCC8, ABCD4, ABCG2, ACACA, ACACB, ACAD8, ACAD9, ACADL, ACADM, ACADS, ACADSB, ACADVL, ACAN, ACAT1, ACE, ACHE, ACP1, ACSF3, ACTB, ACTG1, ACTN3, ACY1, ACYP1, ADA, ADA2, ADAMTS13, ADCY1, ADCY10, ADCYAP1, ADCYAP1R1, ADGRG6, ADH5, ADPRH, ADSL, ADSS2, AFF1, AFP, AGA, AGL, AGPS, AGR2, AGTRAP, AGXT, AHCY, AICDA, AKR1A1, AKR1D1, AKT2, ALAD, ALAS2, ALB, ALDH18A1, ALDH2, ALDH3A1, ALDH4A1, ALDH5A1, ALDH7A1, ALDH9A1, ALDOA, ALDOB, ALDOC, ALG11, ALMS1, ALPI, AMD1, AMPD1, AMPD2, AMPD3, AMT, ANK3, ANXA2, AOC1, AOC3, AOX1, APC, APOA1, APOBEC3A, APOBEC3B, APOBEC3C, APOBEC3D, APOBEC3F, APOBEC3G, APOBEC3H, APOE, APP, APPL1, AQP1, AQP11, AQP2, AQP3, AQP4, AQP5, AQP7, AQP8, AQP9, ARG1, ARG2, ARHGAP1, ARHGDIA, ARHGEF5, ARSA, ASGR1, ASGR2, ASL, ASNS, ASPA, ASPG, ASPH, ASPN, ASRGL1, ASS1, ATF1, ATF2, ATF3, ATF4, ATF5, ATF6, ATG13, ATP1A1, ATP1A3, ATP5F1A, ATP5F1B, ATP5F1D, ATP5F1E, ATP5MK, ATP5PO, ATP6V1B1, ATP6V1B2, ATP7B, ATP8B1, ATPAF2, AUH, AZGP1, B2M, BAD, BAG2, BAG3, BAX, BCAT1, BCAT2, BCHE, BCKDHA, BCKDHB, BCKDK, BCL2, BCL2A1, BCL2L1, BCL2L11, BCS1L, BDNF, BECN1, BEST1, BID, BNIP3L, BRCA1, BTD, C1S, C3, C4A, C5, CA2, CA3, CA5A, CAD, CADM1, CALB1, CALCA, CAMP, CANT1, CARD10, CARS2, CASP3, CASP7, CAT, CBS, CBY1, CCL16, CCND1, CCR1, CCR5, CCS, CCT5, CCT6A, CCT6B, CCT8, CD36, CD47, CD79A, CDA, CDH1, CDK1, CDKN1B, CDKN1C, CDKN2A, CDKN2B, CDKN3, CEBPB, CELSR1, CEP290, CEP89, CERKL, CFI, CFL1, CFLAR, CFTR, CHEK2, CHKB, CHM, CKB, CKM, CKMT1B, CKMT2, CLCN5, CLK2, CLNS1A, CLU, CNGA3, CNGB3, CNP, CNR1, CNTN2, COL4A2, COL4A3, COLQ, COMT, COQ6, COX15, COX6A1, COX6B1, CP, CPOX, CPS1, CPSF6, CPT1A, CPT2, CR1, CRBN, CREB1, CRX, CRYAB, CRYM, CS, CSF2, CSF2RA, CSF2RB, CSNK1A1, CST3, CTBP1, CTDSPL, CTH, CTNNB1, CTPS1, CTPS2, CTSB, CUBN, CUL1, CUL4A, CXCL8, CXCR1, CXCR2, CXCR4, CYBA, CYC1, CYCS, CYP1A2, CYP21A2, CYP27A1, CYP2B6, CYP2D6, CYP2E1, CYP3A4, CYP3A7, CYP4V2, CYP7B1, DAO, DAPL1, DARS1, DBH, DBI, DBT, DCDC2, DCTD, DDAH1, DDB1, DDC, DDIT3, DDO, DDX5, DECR1, DGUOK, DHFR, DHPS, DHX30, DICER1, DLAT, DLD, DLG1, DLK1, DMD, DNAH8, DNAI1, DNAJC19, DNASE1, DPAGT1, DPEP1, DPP4, DPYD, DPYSL2, DUSP19, EARS2, ECHS1, ECSIT, EDARADD, EDN1, EDNRA, EEA1, EFS, EGF, EGFR, EIF2AK2, EIF2AK3, EIF2AK4, EIF3E, EIF3F, EIF3H, EIF3L, EIF3M, EIF4E, EIF4G1, ELANE, ELN, ELOVL5, ENO1, ENO2, EP300, EPO, ERN1, ETFA, ETFB, ETFDH, ETHE1, EYS, F10, F13A1, F2, F3, F5, F7, FAAH, FADD, FAH, FARS2, FAS, FASN, FASTKD5, FBXL4, FDPS, FGF1, FGF2, FGFR2, FH, FHIT, FLAD1, FLG, FN1, FOCAD, FOXA2, FOXE3, FOXL2, FOXM1, FOXO3, FTCD, FTL, FUCA1, FUS, G6PC1, G6PD, GAA, GABPA, GAD2, GAL, GALE, GALK1, GALT, GAMT, GAPDH, GAREM2, GART, GATB, GATM, GBA1, GCDH, GCGR, GCK, GCSH, GDI1, GFAP, GFER, GFM1, GFM2, GGH, GGT1, GH1, GID8, GJA1, GJA8, GJB1, GJB2, GLA, GLDC, GLS, GLS2, GLUD1, GLUD2, GLUL, GMPR, GMPR2, GMPS, GNB1, GNB2, GNMT, GNPDA1, GOT2, GPC3, GPD1, GPD2, GPI, GPT, GPT2, GRHPR, GRIA4, GRIK2, GRIK4, GRIK5, GRIN2A, GRIN2C, GRIN2D, GRIN3A, GRM3, GRM5, GRP, GSPT1, GSR, GSTP1, GTF2B, GUSB, GYS1, H3-4, H6PD, HAAO, HADH, HADHA, HADHB, HAL, HAMP, HARS2, HBA1, HBA2, HBB, HBEGF, HBG2, HCCS, HCFC1, HDAC1, HDAC3, HDAC9, HFE, HGF, HIBCH, HIF1A, HLA-B, HLCS, HMBS, HMGCL, HMGCS2, HMOX1, HNF1A, HNF4A, HNRNPA2B1, HNRNPAB, HNRNPC, HNRNPK, HNRNPL, HNRNPM, HNRNPU, HOXA2, HPD, HPRT1, HRG, HRH2, HSD11B1, HSD17B10, HSD3B7, HSP90AA1, HSP90AB1, HSP90B1, HSPA1A, HSPA4, HSPA5, HSPA8, HSPB1, HSPB2, HSPD1, HTR2A, HTR3A, HYDIN, IARS1, IBA57, IBSP, ICAM1, IDH1, IDS, IDUA, IFI27, IFNG, IGF1, IKZF1, IKZF3, IL10, IL17RB, IL18, IL1A, IL1B, IL2RB, IL2RG, IL4I1, IL6, IMPDH2, INPP4A, INPP5D, INPP5E, INPP5K, INPPL1, INTS11, INTS7, IPPK, IVD, IVNS1ABP, JAG1, JUN, KCNB1, KCNJ10, KCNJ11, KCNJ2, KCNMA1, KIF11, KIF23, KIN, KIT, KITLG, KLF15, KLK3, KMT2D, KNG1, KRAS, KRT1, KRT18, KRT19, KYAT1, L2HGDH, LACTB, LAP3, LBP, LDHA, LDHB, LDLR, LGALS1, LGMN, LGSN, LIAS, LIPT1, LMBRD1, LMO2, LNPEP, LONP1, LOX, LOXL2, LPL, LRAT, LRBA, LRFN4, LRP2, LRPPRC, LSM4, LTF, LUC7L2, LYN, LYRM7, MAK, MAOA, MAOB, MAP2, MAP3K15, MAPK1, MAPK10, MAPK14, MAPK3, MAPK8, MARS1, MAT1A, MATR3, MB, MBP, MCCC1, MCCC2, MCEE, MDH1, MDH2, MECP2, MED1, MED23, MET, MFN2, MIP, MLYCD, MMAA, MMAB, MMACHC, MMADHC, MMP19, MMUT, MOCS1, MPC1, MPI, MPO, MPP3, MPV17, MRM2, MRPS16, MRPS22, MSH6, MSRA, MSTN, MSTO1, MT-ATP6, MT-ATP8, MT-CYB, MTCH1, MTHFR, MTIF2, MTO1, MTOR, MTPAP, MTR, MTTP, MUC1, MYBPC3, MYC, MYH7, MYL2, MYO5B, MYOC, MYOM1, NADSYN1, NAGLU, NAGS, NANS, NARS1, NARS2, NAXE, NBAS, NCAM1, NCF2, NCOR2, NDUFA6, NDUFAF1, NDUFAF5, NDUFAF6, NDUFV1, NEFL, NEFM, NF1, NFE2L2, NFKB1, NFKBIA, NFS1, NFU1, NFYA, NGF, NIT1, NLRP12, NOC2L, NOD2, NOS1, NOS2, NOS3, NOTCH2, NOX4, NPC1, NPC2, NPHP1, NPLOC4, NPPA, NPR1, NPRL2, NPRL3, NR0B2, NR1H4, NR2E3, NR3C1, NSFL1C, NTS, NUP153, OAT, OCRL, ODC1, OGDH, OGG1, OPA3, OPLAH, OTC, OXA1L, OXCT1, OXT, P2RX7, P4HB, PADI2, PADI3, PADI4, PAH, PANX1, PARD3, PARK7, PARP1, PAX2, PAX6, PBX3, PC, PCBD1, PCCA, PCCB, PCK1, PCK2, PCLO, PCNA, PCSK6, PCSK9, PDE4A, PDE6C, PDE6H, PDHA1, PDHB, PDHX, PDIA6, PECAM1, PEG3, PEX1, PFKM, PGAP2, PGM1, PHF8, PHKA1, PI4KB, PIH1D1, PIK3C2A, PIK3R1, PIKFYVE, PIN1, PIP5K1C, PKM, PLA2G1B, PLA2G2A, PLAT, PLAU, PLEK, PLEK2, PLG, PLPBP, PMM2, PNKD, PNP, PNPLA6, PNPO, POLB, POLG, POLR2L, POSTN, POU2F1, PPA1, PPARA, PPARG, PPAT, PPIA, PPIG, PPOX, PPP1CA, PPP1R12C, PPP1R15A, PPP2CA, PRDX1, PRDX2, PRDX3, PRDX6, PRKAA1, PRKACA, PRKCA, PRKCB, PRKCD, PRKCG, PRKD1, PRKG1, PRL, PRLR, PRMT7, PRODH, PROS1, PRPF8, PRPH2, PRPS1, PRPS2, PRRT2, PRX, PTGES, PUF60, PVALB, PYGB, PYGL, PYGM, PYY, QDPR, QPCT, QPCTL, RAB11A, RAB1A, RAB35, RAB5A, RAB8A, RAG2, RAPGEF2, RARS2, RBM39, RBMX, RBX1, RDH12, REN, RERE, RHAG, RHBG, RHCE, RHCG, RHD, RHEB, RHO, RHOJ, RIMS1, RINT1, RIOK1, RIPK3, RMND1, RNF207, RNH1, ROM1, RP9, RPE65, RPGR, RPGRIP1L, RPL26, RPL27, RPL35, RPS25, RPS27A, RPS3A, RPS8, RPSA, RPUSD4, RRAGC, RTCB, RUVBL1, RUVBL2, RYR1, S100A8, S100B, SC5D, SCN1A, SCRN1, SCYL1, SDF2, SDHA, SDHB, SDHC, SEC61A1, SELE, SELL, SELP, SEPSECS, SERAC1, SERPINA1, SERPINA6, SERPINA7, SERPINB6, SERPINC1, SERPIND1, SERPINE1, SERPING1, SERPINH1, SF3A3, SFTPB, SFTPD, SFXN1, SFXN4, SGCB, SHMT1, SIRT1, SIRT2, SIRT3, SIRT4, SIRT5, SIX3, SKP1, SLC10A1, SLC12A1, SLC12A2, SLC13A3, SLC14A1, SLC15A1, SLC15A2, SLC17A5, SLC17A7, SLC18A2, SLC19A3, SLC1A1, SLC1A2, SLC1A3, SLC1A4, SLC1A5, SLC22A5, SLC22A6, SLC25A10, SLC25A11, SLC25A12, SLC25A13, SLC25A15, SLC25A19, SLC25A20, SLC25A21, SLC25A22, SLC25A24, SLC25A29, SLC25A3, SLC25A32, SLC25A37, SLC25A38, SLC25A42, SLC26A4, SLC2A1, SLC30A9, SLC37A4, SLC38A1, SLC38A2, SLC38A4, SLC3A1, SLC3A2, SLC4A1, SLC4A11, SLC4A2, SLC52A1, SLC52A3, SLC5A1, SLC6A19, SLC6A2, SLC6A6, SLC6A8, SLC7A11, SLC7A5, SLC7A6, SLC7A7, SLC7A9, SLC9A1, SLC9A3, SMN1, SMN2, SNCA, SNRPB, SNRPD1, SNRPD3, SNRPF, SNRPN, SNX9, SOD1, SORT1, SOX12, SP1, SP3, SPIN1, SPINK1, SPTAN1, SREBF1, SRR, SRSF3, SSB, SST, STK11, STK38, STX11, STX5, STXBP1, STXBP2, SUCLA2, SUCLG1, SUCLG2, SULF2, SULT2B1, SUOX, SURF1, SYMPK, SYNJ1, SYNJ2, SYP, TACO1, TALDO1, TANGO2, TAT, TBCK, TCF3, TCP1, TDO2, TF, TFPT, TG, TGFB1, TGM1, TGM2, TGM3, TGM4, TGM5, THNSL2, THRB, TJP2, TKT, TMEM126B, TMEM67, TMEM70, TMLHE, TNF, TNFSF10, TNNI3, TNNT2, TOP1, TP53, TPI1, TPK1, TPM1, TPM2, TPM3, TPM4, TRAF3IP2, TRAF5, TRAF6, TRAPPC11, TRIB3, TRIM21, TRIM5, TRIP6, TRPM3, TRPV1, TRPV3, TSFM, TSHR, TSPO, TTC19, TTR, TUBA1B, TUBB, TUBB2A, TUFM, TXN, TYMP, TYR, U2AF2, UBC, UBE2D1, UCHL1, UFD1, ULK2, UMPS, UNC13D, UNG, UPB1, UPF1, UQCC1, UQCR10, UQCRC2, UQCRH, UQCRQ, UROD, USH2A, USO1, USP15, USP53, VCAM1, VCP, VEGFA, VIM, VPS33B, VTN, WARS1, WDR19, WDR77, WNT1, WNT3A, XDH, YBX1, YWHAB, YWHAG, YWHAZ, ZBTB20, ZNF335, ZNRF1
Column: 40364_2026_1049_MOESM5_ESM.xlsx-Table_S1-Unnamed_30

Genes (13): CCND2, CCNE1, CD44, CXCR4, E2F3, EDN1, EZH2, FGF18, FGFR1, FYN, HEY1, ITGAV, JAG1
Column: 40364_2026_1049_MOESM5_ESM.xlsx-Table_S2-Supplementary_Table_S2_Gene_sets_used_for_functional_scoring_of_the_tumor_microenvironment

Genes (9): JAG2, MMP9, NOTCH1, PDGFA, PTK2, SPP1, STC1, TNFAIP6, TYMP
Column: 40364_2026_1049_MOESM5_ESM.xlsx-Table_S2-Unnamed_1

Genes (13): B2M, HLA-B, HLA-C, HLA-DMA, HLA-DOA, HLA-DPA1, HLA-DPB1, HLA-DQA2, HLA-DQB1, HLA-DRA, HLA-DRB5, HLA-E, HLA-F
Column: 40364_2026_1049_MOESM5_ESM.xlsx-Table_S2-Unnamed_3

Genes (10): CIITA, CTSS, HLA-A, HLA-DMB, HLA-DQA1, HLA-DRB1, PDIA3, PSME2, TAP1, TAPBP
Column: 40364_2026_1049_MOESM5_ESM.xlsx-Table_S2-Unnamed_4

Genes (10): CD163, CD274, HAVCR2, IDO1, IL4I1, LAG3, SIGLEC10, SIGLEC7, SIGLEC9, SIRPA
Column: 40364_2026_1049_MOESM5_ESM.xlsx-Table_S2-Unnamed_5

Genes (7): CCL2, CCL3, CCL4, CXCL1, CXCL10, S100A8, TNF
Column: 40364_2026_1049_MOESM5_ESM.xlsx-Table_S2-Unnamed_6

Genes (7): CD86, CXCL10, CXCL11, CXCL9, IL1A, IL1B, TNF
Column: 40364_2026_1049_MOESM5_ESM.xlsx-Table_S2-Unnamed_7

Genes (8): CCL5, CCR7, CD40, IDO1, IL6, IRF1, IRF5, KYNU
Column: 40364_2026_1049_MOESM5_ESM.xlsx-Table_S2-Unnamed_8

Genes (14): CCL13, CCL17, CCL18, CCL20, CCL22, CCL24, CCL4, EGF, IL4R, LYVE1, VEGFA, VEGFB, VEGFC, VEGFD
Column: 40364_2026_1049_MOESM5_ESM.xlsx-Table_S2-Unnamed_9

Genes (14): CLEC7A, CTSA, CTSB, CTSC, CTSD, FASLG, MMP14, MMP19, MMP9, TGFB1, TGFB2, TGFB3, TNFSF12, WNT7B
Column: 40364_2026_1049_MOESM5_ESM.xlsx-Table_S2-Unnamed_10

Genes (6): CD276, FN1, IRF4, MSR1, TNFSF8, VTCN1
Column: 40364_2026_1049_MOESM5_ESM.xlsx-Table_S2-Unnamed_11

Genes (14): BCL2, BCL2A1, BCL2L1, BCL2L2, BLNK, BTK, CD19, CD22, CD72, CD79A, CD79B, MCL1, PIK3CD, SYK
Column: 40364_2026_1049_MOESM5_ESM.xlsx-Table_S2-Unnamed_12

Genes (14): AKT1, BIRC3, CCND1, CCND2, CCND3, CDK4, E2F1, MYC, NFKB1, NFKBIA, REL, RELA, RELB, TNFAIP3
Column: 40364_2026_1049_MOESM5_ESM.xlsx-Table_S2-Unnamed_13

Genes (14): BACH2, BCL6, CD44, HK2, IRF4, JAK1, JAK3, LDHA, OGDHL, PAX5, SPIB, STAT3, STAT5A, STAT5B
Column: 40364_2026_1049_MOESM5_ESM.xlsx-Table_S2-Unnamed_14

Genes (16): AQP9, CCL18, CCL5, CCR1, CD14, CTSB, CXCL11, GNLY, GZMB, HMOX1, IFITM1, LGMN, LYZ, MMP12, TLR8, TYROBP
Column: 40364_2026_1049_MOESM5_ESM.xlsx-Table_S3-Supplementary_Table_S3_CDIS_model_genes_and_their_CoxBoost_coefficients

Paper: PMC13791574 (part 3 of 3)
